Paper: PMC7835345
Gene lists read by software from the paper's tables and supplementary files (Rummagene). Names were converted to human gene symbols, whatever the organism studied; row order is not kept.

Column: 41598_2021_81580_MOESM2_ESM.xlsx-Table_S3_-_DNA_fragments-Unnamed_1
Caption: the predicted CDSs have assigned functions while the other 25 encode hypothetical proteins (Table **S2**)  Supplementary tables
Genes (8): ATP5PF, F9, F3, F8, F10, F7, F5, F2
